Paper: PMC7038417
Gene lists read by software from the paper's tables and supplementary files (Rummagene). Names were converted to human gene symbols, whatever the organism studied; row order is not kept.

Column: dddt-14-677.nxml--Formula_Code; dddt-14-677.nxml--Formula
Caption: The characteristics of core and coated tablets are illustrated in **Table 2**  Characterization of the Prepared TabletsWeight Uniformity (mg) n = 20CoreF1F2F3F4F5F6F7
Genes (5): ATP5PF, F5, F3, F2, F7
